Paper: PMC10587548
Source: Rummagene, which extracts columns of genes from supplementary tables. Genes are given as human symbols even where the study used another organism, and not in the table's order.

Column: Table_1.docx-0-Gene
Caption: we sequenced the 520 pan-cancer genes in formalin fixation and paraffin embedding specimens ( **Appendix Table S1**)  Click here for additional data file
Genes (10): NOTCH4, ALK, ASXL1, TRAF2, SOX2, SMAD3, PIK3C2B, ASXL2, EP300, MYCN
